Gene lists read by software from the paper's tables and supplementary files (Rummagene). Names were converted to human gene symbols, whatever the organism studied; row order is not kept.

Genes (30): AGR3, ALCAM, ANKRD30A, AR, AZGP1, BCAS1, BLNK, C14orf132, CCDC152, CEACAM6, DENND1B, DNAJC12, EGLN3, ESR1, HBA2, IQGAP2, IRF2BP2, MAGED2, MGP, MYO6, PLCB4, SLC44A4, SNRPN, SNURF, SYTL2, TFAP2B, TMC5, TSPAN1, VAV3, ZNF117
Column: CAC2-45-500-s001.xlsx-Suppl_Table_S2-Supplementary_Table_S2_Distinctive_genes_for_epithelial_A_CTCs

Genes (208): A1BG, ABCA2, ABHD12, ACE, ACTL6A, ADAP1, ADCK5, ADCY5, AKT2, AQP3, ARHGAP24, ARHGAP39, ASCL2, ASS1, ATP1B3, B4GALNT1, BCAS4, BMP7, C1QL1, C2CD4A, CACNA1C, CALM3, CAPS, CBX8, CCNE1, CD14, CEBPA, CFD, CHCHD6, CLIC3, CLIC6, CLN6, CMPK2, CNFN, COMMD4, CORO1A, COX5A, COX6B1, COX8A, CPNE7, CRABP2, CRIP1, CSK, CST6, CTSH, CTSZ, CYB5A, DCHS1, DEGS2, DENND3, DNAJB11, DOCK8, DPY19L4, DVL3, EBF4, EEF1A2, EFNA2, EGFL7, ENG, ETV7, FBXL6, FBXO32, FBXO41, FGFR3, FIBCD1, GAL, GAMT, GATA2, GLI4, GPAA1, GRHL3, HAUS5, HES1, HES6, HHIPL1, HMGB3, HOXB7, HUNK, IDH2, IFI27, IFIH1, IGFBP2, IL10RB, ILF2, ITM2B, JMJD4, KBTBD7, KCNK15, KLF5, KLHL35, KPTN, KREMEN2, LAMP1, LAPTM4B, LCN2, LGALS9, LHX1, LHX4, LMTK1, LRIG3, LRRC14, LRRC24, LRRC26, LY6E, LYPD5, MAF1, MAGEF1, MAMSTR, MCAM, MEIS3, MESP1, METRNL, MGAT5B, MRPL55, MTDH, MZF1, N4BP3, NDUFS7, NENF, NIPAL2, NPC2, NPNT, OBSCN, P2RX2, PACSIN1, PACSIN3, PIGS, PIGX, PITPNM1, PITX1, PKP1, PLEKHG2, PLXND1, PPIC, PPP1R13B, PPP1R2, PSPC1, RAMP2, RBBP7, RBM38, RBPMS2, RDH14, RGMA, RGS16, RHOD, RHPN1, RNPEP, RPL39L, RPP25, RTN4RL2, RUVBL1, SCD5, SDHC, SECTM1, SEMA4D, SHARPIN, SIVA1, SIX2, SLC39A3, SLC6A4, SLCO3A1, SLFN11, SMOC1, SNAP47, SNTB1, SOX2, SP6, SPINT2, ST3GAL1, STAT5B, STOX1, SULF2, TDRD5, TFDP1, TFRC, TIMM10, TINAGL1, TMEM117, TMEM79, TMEM9, TNFRSF18, TNFRSF1B, TNNC2, TP53I11, TP53INP1, TRAPPC9, TRIM7, TSEN34, TTC7A, TXNDC11, UAP1L1, VASN, VAV2, WNT3A, WNT7B, ZBTB42, ZBTB45, ZDHHC24, ZFP41, ZMYM2, ZNF296, ZNF417, ZNF530, ZNF541, ZNF544, ZNF639, ZSCAN1, ZSCAN18
Column: CAC2-45-500-s001.xlsx-Suppl_Table_S3-Supplementary_Table_S3_Distinctive_genes_for_epithelial_B_CTCs

Genes (339): A4GALT, ABL2, ACSL4, ADAM19, ADAMTSL1, ADORA2B, ADRA1B, ADRB2, AHNAK, AHNAK2, AKAP12, AKR1B1, AMOTL1, ANK1, ANK2, ANKH, ANKRD28, ANKRD29, ANTXR1, ANTXR2, ANXA2, ANXA5, AP1M1, APOBEC3C, AQP1, ARHGAP22, ARL2, ATL3, ATP1A1, AXL, B3GNT5, BCAT1, BCL2L1, BICC1, BMP2, BMP4, CACNA2D4, CALB2, CAMK4, CATSPER1, CAV1, CAV2, CCDC69, CCDC80, CCDC82, CCND1, CD163L1, CD58, CD70, CDC42EP3, CDCA7L, CDH4, CDK6, CELF2, CFL2, CHRM3, CHST11, CHST3, CLEC2B, CLIP2, CLMP, CMTM7, CNN3, COL13A1, COL4A1, COL4A2, COL6A1, COL6A2, COL6A3, COL8A1, CORO1C, COTL1, CPNE8, CSF1, CSF3, CSPG4, CTNNAL1, CTSC, CYB5R3, CYTH3, DCBLD2, DDIT4, DLC1, DOCK4, DPYD, DPYSL2, DUSP6, DUSP7, EFNB2, EHD2, EIF5A2, ELK3, EMP1, EMP3, ENO1, EPDR1, EREG, ETS1, ETV1, ETV5, EVC, EYA4, F2R, FAT1, FERMT1, FERMT2, FGF5, FHL1, FLNC, FN1, FOSL1, FOXA2, FRMD6, FSCN1, FST, FSTL1, FXYD5, GFPT2, GGT5, GJB2, GLUD1, GNAI1, GPX1, GRK5, GSTO1, HAS2, HBEGF, HMGA1, HMGA2, HRH1, HS3ST1, HSD17B11, IFI27L2, IGF2BP2, IGF2BP3, IGFBP1, IGFBP3, IGFBP4, IGFBP6, IGFBP7, IKBIP, IL13RA2, IL31RA, IL6, ILK, IRAK2, ITGA1, ITGA10, ITGA3, ITGA6, ITPRIP, JAG1, KCNQ5, KCTD12, KIAA0408, KLC1, KLHL4, L1CAM, LAMA4, LAMB3, LAPTM5, LARP6, LAYN, LDHA, LGALS1, LIMS2, LIX1L, LOXL2, LTBP4, MAD1L1, MAMDC2, MAP4, MAP7D3, MAPKAPK3, MCTP1, MFAP2, MFGE8, MID1, MILR1, MMP14, MRC2, MSLN, MSN, MSRB3, MT1E, MT1X, MT2A, MYEOV, MYLK, NAV3, NCEH1, NFATC2, NLRP1, NRG1, NRP1, NRP2, NT5DC3, NT5E, NUTF2, OLFML2A, OSBPL3, OSR1, OXSR1, PAG1, PAPPA, PDE2A, PDGFC, PDLIM4, PGF, PHLDA1, PHLDB1, PHYHD1, PLAC8, PLAG1, PLAU, PLCD3, PLD4, PLIN3, PLP2, PNMA2, PODXL, POLR2L, PRDM5, PRDM8, PRKCA, PRNP, PROCR, PRSS12, PRSS3, PTN, PTPRE, PTPRG, PTX3, PYGB, RAB34, RAB38, RAI14, RASSF4, RBM24, RBMS3, RECK, REEP2, RGS2, RHOF, RHOJ, RIN1, RNF182, ROBO3, ROBO4, RPL35, RPL7L1, RPS29, RRAD, S100A10, S100A2, S100A3, S100A4, S100A6, SACS, SATB1, SCN5A, SDC2, SERPINE1, SERPINE2, SFXN3, SGCB, SGK1, SH2B3, SH3BGRL3, SH3RF3, SH3TC2, SHOX2, SLC16A3, SLC16A7, SLC17A9, SLC25A37, SLC35F2, SLC35F3, SLC39A13, SLCO1B3, SLCO4A1, SLIT2, SMURF2, SNAI2, SNX7, SOD3, SPANXC, SPARC, SPATS2L, SRGN, ST3GAL2, STAC, STARD4, STX1A, SUSD5, SYDE1, SYNE1, TCN2, TEAD1, TFPI, TFPI2, TGFB1I1, TGFBI, TGFBR2, TGM2, THBD, TIMP1, TMEM101, TMEM158, TMEM171, TMEM43, TMEM71, TMSB10, TNFRSF10D, TNFSF9, TOX2, TPST1, TRAM2, TRDMT1, TRIM61, TRIML2, TSPAN4, TUBB6, TWF2, UBASH3B, UBE2E2, UBE2E3, UGT8, UNC13D, VIM, WDR72, WIPF1, WNT5B, ZCCHC24, ZDHHC2, ZEB1, ZEB2, ZFPM2, ZNF699
Column: CAC2-45-500-s001.xlsx-Suppl_Table_S4-Supplementary_Table_S4_Distinctive_genes_for_mesenchymal_CTCs

Genes (54): ANLN, ANP32E, AURKA, AURKB, BIRC5, BUB1, CBX5, CCNB2, CDC20, CDC25C, CDCA2, CDCA3, CDCA8, CDK1, CENPA, CENPE, CENPF, CKAP2, CKAP2L, CKAP5, CKS1B, CKS2, CTCF, DLGAP5, ECT2, G2E3, GAS2L3, GTSE1, HJURP, HMGB2, HMMR, JPT1, KIF11, KIF20B, KIF23, KIF2C, LBR, MKI67, NCAPD2, NDC80, NEK2, NUF2, NUSAP1, PIMREG, PSRC1, RANGAP1, SMC4, TACC3, TMPO, TOP2A, TPX2, TTK, TUBB4B, UBE2C
Column: CAC2-45-500-s001.xlsx-Suppl_Table_S8-Supplementary_Table_S8_Cell_cycle_genes_used_as_markers_of_the_G2_M_and_S_phases

Genes (43): ATAD2, BLM, BRIP1, CASP8AP2, CCNE2, CDC45, CDC6, CDCA7, CENPU, CHAF1B, CLSPN, DSCC1, DTL, E2F8, EXO1, FEN1, GINS2, GMNN, HELLS, MCM2, MCM4, MCM5, MCM6, MSH2, NASP, PCNA, POLA1, POLD3, PRIM1, RAD51, RAD51AP1, RFC2, RPA2, RRM1, RRM2, SLBP, TIPIN, TYMS, UBR7, UHRF1, UNG, USP1, WDR76
Column: CAC2-45-500-s001.xlsx-Suppl_Table_S8-Unnamed_1

Paper: PMC12067392
